Source: Rummagene, which extracts columns of genes from supplementary tables. Genes are given as human symbols even where the study used another organism, and not in the table's order.

Genes (48): RELB, IFI44, IFI27L1, IRF2, IRF7, IFI27L2, OAS1, PTGS1, IL6, IFIT1, IFI27, FOSB, IFNB1, JUND, OAS2, IFI6, RELA, FOSL2, IFITM2, IFIT3, IFI16, JCHAIN, IFITM5, IFI35, IFIH1, IFI44L, IFIT5, OAS3, JUN, OASL, IFITM3, JUNB, IGLL1, IRF8, TNF, IFITM1, GBP1, PTGS2, REL, IFIT2, FOSL1, IFIT1B, CXCL8, MX2, MAPT, IFI30, MX1, FOS
Column: mmc1.docx-4-Gene

Paper: PMC12418413
